Paper: PMC7970123
Source: Rummagene, which extracts columns of genes from supplementary tables. Genes are given as human symbols even where the study used another organism, and not in the table's order.

Column: Table_5.XLSX-表达差异详情表-Unnamed_1
Caption: group (LPS_SeL), 25 DEGs were up-regulated, and 33 DEGs were down-regulated (Supplementary Figure 4B; **Supplementary Table 5**)  Click here for additional data file
Genes (26): FST, NHSL2, STMN3, SELENOH, GPX1, PRR19, TSPAN2, CALML6, VSIG10L, CYP1A1, SELENOP, DTX1, BNIPL, RBAK, OAF, CPNE4, CTHRC1, THBS1, FAM43A, BAIAP2L2, PHLDA2, ALKBH3, GPX2, HSD17B10, MAP7D2, CTF1

Column: Table_4.XLSX-sheet-Unnamed_1
Caption: 223 DEGs, including 28 up-regulated and 195 down-regulated DEGs, were identified (Supplementary Figure 4A; **Supplementary Table 4**)  Click here for additional data file
Genes (69): OTUD1, RELB, PIK3IP1, NAALADL1, EPPK1, SERPINB7, STMN3, CTF1, TSPO2, EXOSC6, ZBTB20, KIF27, STYXL1, FLT3, IGSF9B, SCLY, SLC25A23, CFAP61, ERC2, TMCC2, PID1, IGSF6, SLC16A4, HSD17B10, ZKSCAN8, SLC26A1, STAB1, SCRG1, CEBPD, CEBPB, YRDC, SV2A, ZNF358, CATIP, TXLNA, HOXC4, IFNE, SBSN, CHCHD10, GMIP, LRRD1, PLAAT1, RAB11FIP3, COCH, VMAC, OMD, SLC16A2, WIPI1, PHLDA2, MMP9, SESN2, SLC17A1, AGMAT, COQ10A, NXNL1, NFAT5, ECM2, CD28, CPM, MILR1, TMOD1, PPP1R14B, FANCC, C17orf78, GSDMC, DNAAF19, COBLL1, ENG, GPER1

Column: Table_6.XLSX-sheet-Unnamed_1
Caption: identified DEGs, 27 DEGs were up-regulated, and 225 DEGs were down-regulated (Supplementary Figure 4C; **Supplementary Table 6**)  Click here for additional data file
Genes (90): CXCL2, MT1A, GPR75, TMOD1, ZFHX4, EFNA5, CPM, MAGI2, PCDH1, LRRTM2, SELENOH, SPARCL1, PIK3IP1, RAB11FIP3, HES4, HYAL4, CLMB, NEK3, SLCO2A1, FANCC, EPPK1, RASSF2, ZC2HC1A, GAB1, ZNF84, UQCC3, PLXNB3, TARBP2, PCDHB7, APOBEC1, MMP9, CYP1A1, CDH24, PEG10, RWDD2A, BTG1, CPNE4, GCNT7, SLC26A1, EVI2B, RSPH4A, FOXRED2, TTBK2, ACSM5, PDGFB, LY6G6C, GPRC6A, HMCN1, GPER1, FAM43A, RNASE10, TMEM54, COBLL1, ECM2, B3GALT5, POU2F3, RELB, CCDC106, ZNF445, MRAS, CDO1, GPX2, LNPK, KIF27, ARL10, TMCC2, ZNF684, TLR4, GIMD1, TXLNA, EFNA2, RET, OMD, SYNM, GPX1, SERPINB7, NES, GFRA1, PCDH17, PRKAB2, BDKRB2, TICRR, PLA2G1B, DRC2, SELENOP, PEAR1, EPHB2, NXNL1, ELMO1, F3
